Paper: PMC10546663 (part 2 of 8)
Gene lists read by software from the paper's tables and supplementary files (Rummagene). Names were converted to human gene symbols, whatever the organism studied; row order is not kept.

Column: 13058_2023_1705_MOESM7_ESM.xlsx-Table_S6-1-Unnamed_10; 13058_2023_1705_MOESM7_ESM.xlsx-Table_S6-3-Unnamed_2
Genes (71): NUMBL RND2 CHADL LGALS4 C1orf35 JOSD2 ZNF428 RBM38 MAPK8IP3 VPS37D CEP250 TYW3 SMO OXLD1 NCKAP5L NCS1 WNT3 SMOX ERMARD TMEM38A UQCC5 PIH1D1 CRYGS PRDX2 AP2S1 ARFGAP1 ARHGEF11 STARD6 MYL6B ZFP82 TCEA2 SLC29A4 RASL10B DLX5 AKT1S1 RAB6B FLYWCH2 IHO1 FGFR2 ADGRF3 BLMH DESI2 PIP4K2B DBN1 GJC1 ITGB5 ECH1 SWI5 POMGNT2 OTUB2 ZNF668 COX7A1 MTA1 KIAA1614 MROH8 NT5C3B LAYN SLC4A3 PTOV1 HDDC2 KLHDC3 AHCY KCTD15 LUC7L ADCK5 TOR3A RHBDD3 PTGES PURG B4GALT2 NISCH

Column: 13058_2023_1705_MOESM7_ESM.xlsx-Table_S6-1-Unnamed_12; 13058_2023_1705_MOESM7_ESM.xlsx-Table_S6-3-Unnamed_19
Genes (38): PGLS SHISAL2A MEI4 EIF3H SLIRP KRTCAP2 RPL35 COX4I1 IDO2 MRPL52 RPS4X MRPS18A NDUFA6 RPS18 RPL11 EMC6 TMEM126A NHLRC1 MRPL36 LSM7 NUDT5 RPS23 EIF3K RPS3 RPS15A CHCHD5 RPL28 NPM3 RPL8 MRPL11 CHCHD1 RPS11 RPL35A TIMM8B RPL18 RPL9 EEF1D APRT

Column: 13058_2023_1705_MOESM7_ESM.xlsx-Table_S6-1-Unnamed_14
Genes (142): GPM6A TSPAN33 HDDC2 NT5DC2 MDFI SLC1A5 RLBP1 STK32A PDE6G KRT2 ST8SIA6 ADAP1 SOBP NGEF SLC4A9 AVPI1 CA12 ALDH1L2 B4GALNT3 ZPLD1 FADS2 NAGA TPI1 HOXA2 ACE2 TMEM213 LIMCH1 COPZ2 PCDH12 BGN TACR1 DEGS1 TUBB4A FZD8 UNC119 MMP7 CLDN10 SLC1A2 LMCD1 NALF2 TMEM40 DEXI CRELD1 MSRA GOT1 RAB3A CDH8 SMOX MAPT RRAS HMX2 COL8A1 TAS1R1 NMT2 SNX22 ATP6V1G3 FNDC4 STARD4 GYG1 SKAP2 ROGDI SMPDL3B PGD BLVRA MNX1 ABCC4 ADCY3 GPX2 TLCD3A SIGLEC1 RCAN2 PLIN5 PRRT4 UBE2QL1 AVPR1A OSMR TLDC2 RAB9A UROD FOLH1 RBPJL MECOM SLC35G2 RFTN2 GALNT16 VEGFB SPAG4 AADAT GADD45G LHX2 ANKRD55 TRPT1 HOXA1 PDE4B DLX5 ALDH9A1 PIK3R1 CLCN4 NDUFAF2 ATG4A NT5C3B MATN4 TSPAN8 MGST1 PGF PLCL1 SCLY INKA1 NQO2 TSEN54 CTPS1 CA14 SERTAD4 CRYAB MID1 FAM162A DDAH1 NEU2 RCOR2 SPTBN4 KCNE3 NXPE3 SDC1 ENPP6 PRAF2 PLOD1 SERPINF1 HCN1 CXCL17 ECE2 FSCN1 GPI SRARP FBLN5 NDP PDK3 COXFA4L2 LNX1 CLCN2 PLCG2 CLEC2L BNIP3

Column: 13058_2023_1705_MOESM7_ESM.xlsx-Table_S6-2-Unnamed_2
Genes (1576): MAPK9 FAM8A1 ZNF627 C5AR2 OSGEPL1 PDHB ZNF253 HIF1AN ARMC9 MTMR1 TMEM25 ELP1 ENPP5 SVIP CERS6 NDRG3 TLE3 CCDC125 CNOT9 CNNM3 SELENOI STAG2 IFT46 RAB6C SOCS4 IQCH TMEM63B ZFX EIF4G3 RBM12B RINT1 ZC3H11A MANEAL ABCB10 ERBB4 ESRP1 ZFAND6 SEC61A2 THAP6 ZNF736 ADAR HEXIM2 ZNF770 ZNF283 MBTPS2 MAPKAPK5 TADA1 ZNF681 WNT3 TFAP2A LRTOMT PXYLP1 GFRA1 SPG11 FICD DPY19L3 ZNF680 NDE1 RBM12 EDEM1 OTUB2 MOB1B TRMT10A ZNF606 WDR5B FBXO21 GLOD4 CUL3 STIMATE GDE1 RPS6KC1 G2E3 SUGP2 CYB5D1 OSBP TNRC6C MTIF2 APTX TFCP2 CERS2 RRN3 PKNOX1 NCR3LG1 WDR20 GSAP FAM120C UVSSA PBRM1 ZNF620 OMA1 FMO5 CHD8 ARMH3 DHX30 PEX1 RLIM LRBA ZNF141 MAPK13 ZMYM3 SLC35B3 MYO5C ALG6 EML2 SNAP29 HBS1L COPZ1 UBQLN1 RELL1 LIPH ERLEC1 HNRNPL CPLX1 DNAAF11 ZNF2 HUS1 STK36 SOCS6 POU2F1 MIOS SYNJ1 KBTBD4 GPATCH1 ANGEL2 TMEM268 BRPF3 ZNF197 DEPDC5 ZNF792 RNF123 TARBP1 MAP3K9 FBXW8 RPRD1A SMARCA5 P2RX4 NDUFS1 AIMP1 ITCH UTP14C PEX12 ANKRA2 SETDB1 PEX5L YY1AP1 CELSR1 ASF1A AFF3 ENTPD7 ZNF638 RRM1 N4BP2 ACVR2B FKBP4 FAM151B IFT54 CASKIN1 ZNF718 PIK3C2A RTF1 DZANK1 SLC35D4 UNC50 CEP70 GOLPH3L WDR73 ZNF254 SASS6 CLCN3 TSG101 LCMT2 ZNF441 ATPAF2 TRAPPC8 RMND1 NDFIP1 LMBRD2 STAMBP ZBTB11 SH3RF1 EPS15L1 GMCL1 SMG1 NOMO1 PIGX TOP2B CIPC MTA3 ARID4B MCUR1 ENPP4 CCDC40 HTT KATNIP ZNF445 PARG GSK3B TMEM161B KAT14 CCDC170 NIPA1 GPR160 POLR1A TSPYL1 SRGAP1 GOLM2 ERGIC1 ARID2 DRC10 ZSCAN16 UBE2R2 GATC TMBIM6 TTC3 CBX4 ACBD3 NBPF4 RCOR3 IFT81 ZNF174 DCAF1 ZSWIM1 CPEB3 HNRNPA2B1 COG7 FAM227B TNRC6A ORC2 ZNF805 TLK1 DENND11 SPIRE1 CHM INTS7 CSRNP2 UPRT CSTF2 CASZ1 ZNF564 SBNO1 PTBP3 EAF1 TMEM116 MSL2 AP3D1 SEC23B NFX1 ZNF8 ZNF318 CBFA2T2 SLC19A2 PDXDC1 ZNF148 POLR3E IQCC SLC25A40 ARPP19 UBQLN2 FAM161B TMF1 SUZ12 ZNF546 RNF141 ZNF700 CSTPP1 SLX4IP TMC4 PPP4R2 KLHL23 ZNF626 ZNF724 RALGAPA1 ZBTB26 LMTK2 ZNF484 AP2B1 MSH6 XIAP PWWP2A SYAP1 TP53TG5 EFR3A SLC30A6 ANP32A SMARCC2 GPSM2 TMEM185A KAT6B ATXN2 SLC38A9 HEATR5B SLTM GOT2 GIGYF2 PBX1 ASB8 TSN KNTC1 PAFAH2 AGGF1 CDS1 CMBL PIK3R4 MED7 C1orf74 NUP58 UBE2D3 SF3B1 HSPA8 FUBP1 EPG5 FUT8 FBXO36 ZNF585B EXOC8 MYEF2 SNX25 SDHC ZNF30 ARF4 PRKAG1 SYTL2 JKAMP ZNF844 MRPL30 DLG3 RHBDD1 C1GALT1C1 MOAP1 ALG2 ELMOD2 TAF1B AKAP10 ANKRD26 ULK2 DNAJC14 FAM241A AP1G1 NIF3L1 ZNF605 POLE OVOL1 C5orf63 GK5 TBC1D24 PIGM TP53INP1 GLCE CLOCK GZF1 CCDC66 KIF2A EGLN2 ZNF281 ZNRF2 CATSPER3 WDR55 ZFP14 PAXIP1 BBOF1 NUP210 MYCBP VANGL1 CNOT10 DCK FAR1 CFAP53 ZNF451 MRPS14 TCTN1 PPP1R2 LARP4B PHF12 ALG10 MRFAP1L1 BCL2 ZNF708 DNAH7 KIF3A PNRC2 ZNF28 UBR7 CD2AP MFAP1 TMEM144 OCLN SLC35D1 CCDC142 GDPGP1 DROSHA KHDC4 PIGN ABCD3 LIN7C ZNF525 TMX2 RBM4 IMPACT QTRT2 ORC4 GRB2 TMED8 UBA3 CFAP43 BRCA1 ZNF480 PUS7L MTX2 SEMA3F LYSMD1 METTL6 ZNF410 TOX4 RALGPS1 CDK17 NPRL2 LRATD2 ATG16L1 GOLGA5 RAD18 FNIP1 FAM120B KIAA1191 PPIP5K2 SENP2 USP30 ETFBKMT TCTA SELENOT RFX7 BLTP3B ARHGAP32 KIF5B KDM5B UBN2 HLCS NDUFAF1 GMPS MPPE1 TOGARAM1 TRAPPC13 NBR1 FLVCR1 SNX24 MCCC2 PCBD2 ZBTB35 HAT1 NCSTN ZNF91 PRIM1 ASB13 ARL1 PRIMPOL SERP1 TMED7 KIAA0825 KIF13B DNAI4 ATPSCKMT LRRC27 NUP50 PSMD10 TMEM209 ARL14EP ARK2N TTC6 FSCN2 BRI3BP BTBD9 MRPL35 TMEM59 CHMP5 NCEH1 MIA3 BCDIN3D RUBCN CDYL2 DCLRE1A SYTL4 SCOC PRIM2 CKAP5 ZKSCAN5 SLC30A5 ZFP69 MLPH TMCO1 ZNF236 SLC39A6 C5orf22 GIN1 ZNF429 GOLGA4 ZNF491 METTL14 SLF2 ZNF396 VPS33A DNAJB14 ZNF264 MED23 NECAB3 TSPAN13 GLS2 GNL3L ZNF664 MIPOL1 SCYL3 GSKIP COPS4 ZNF687 POLR3K PPP4R3A RMND5A QRICH1 ZNF568 PPAT ESR1 EPHA10 BSN NPNT SUDS3 POLA1 RPGRIP1L ANKIB1 RO60 BRAP CPLANE1 DGKD COPG1 RLIG1 NLK HINT3 NOL4L GLCCI1 PEX7 C17orf75 ZNF260 GLUL TTC39C BROX TXNDC9 THUMPD3 RMND5B PPHLN1 ECT2 SNX4 MADD SPEF2 TBC1D19 DNAJC16 DYNLRB2 TRUB1 SLC22A5 LRRC58 RBAK SPICE1 SLC11A2 KLHDC2 CHD4 PPP4R3B TSNAX CFAP44 APEH NOMO2 CUL4B TNKS ZNF490 IDE MTCL2 LSM12 NCOR1 MED14 NSL1 ZG16B NNT STT3B AHCYL1 DIP2B SLC25A35 RBM39 FAM162A RWDD2A ANKEF1 STRN3 RETREG1 ZNF829 FAM199X SAMD15 ACADSB PHOSPHO2 TUSC2 CNOT11 ENTPD4 FARP2 ZNF367 PSEN1 GFPT1 RARS1 ZNF543 ZFAND3 VPS13B ZNF136 L2HGDH THAP10 PMM2 PDPK1 ZSCAN20 PUM2 NUDT12 EIF4E YTHDC2 TMEM254 RALGAPB UCHL5 MACROH2A1 CSTF3 ZCCHC10 PHAF1 PDS5A SAXO2 DTX3L SLC35E2B ZNF609 ZBTB3 NBPF6 PLEKHB2 KIF3B DUSP28 CIAO1 NCOA2 CSNK1A1 KRIT1 GPHRA BRWD1 COG2 CRACDL RYBP PRRT3 PURB SLC25A14 ZNF780B DHX15 DHX9 RNF34 SMCR8 APBB2 CANX DCDC1 NSF UQCC1 COPB1 VBP1 SLC26A1 AP5S1 ZNF682 ARFIP1 CHD3 ZNF765 LIN54 TULP4 RNF115 DNAJA3 C2orf15 B3GALNT1 REST CHTOP ZBED8 ATPAF1 TYW1 GGA2 ZNF322 SRP72 CGN RPAP2 MAU2 BICDL1 CABYR AKAP9 KRABD5 ZNF764 TM9SF4 ZNF33A CHD6 TMED4 RAB3GAP2 DDX46 INCA1 TP53BP1 CDC50B TIMMDC1 LENEP ZNF721 TMEM87B TTC17 ANOS1 ELAPOR1 NEK4 ATR AVL9 RAB5A MST1R CCNT1 GDAP2 CCDC30 AFTPH ZNF594 KIAA0753 ZNF544 ZUP1 CLMN CCDC191 DDX59 LEKR1 PLEKHA3 APOOL AHCYL2 LRPPRC LRIG1 ENTPD5 FBXO9 SYNJ2 TAPT1 CEP97 REPS2 UBXN10 RSBN1L ASAH2B TMPRSS6 RNF103 DNA2 ZNF814 KBTBD7 TMEM263 PIGH OCRL COG5 POGZ NUFIP2 SCAMP1 HELLS PPP2R5E ZDHHC5 NIPSNAP2 KIF9 ZSCAN2 DCAF6 TMEM26 RRAGB ODR4 NOMO3 EPM2AIP1 MRPL19 SLC46A1 NR2E3 C3orf52 RAB3D SORD ZNF776 ZMPSTE24 ZBTB37 VPS41 TNK1 TMEM41B GOLGA3 LONP2 TENT5C SEC22B ARHGEF11 ULK4 SLC12A8 NADK2 DNAJC24 TRIM52 CACNA1D RNF14 RAB5B SCUBE2 XPO1 WDR48 CEP43 SMG7 TMPPE ZNF44 SKP1 ARFGEF3 ARL8B TMEM33 LRRFIP1 ZNF223 DHTKD1 ARSG SUOX C16orf46 ZNF607 ZNF233 UBXN4 GOSR1 DRC9 TTC8 NFYA SLC35F5 HARBI1 PATZ1 ALMS1 FBXO16 PLEKHF2 ZCCHC8 HDAC8 MAP7 ATXN10 NECAP1 TBC1D9 CACNA2D2 CCDC15 ANKS1B WDSUB1 GRM8 ZDHHC6 CNNM4 ZNF791 CSNK1G1 HDHD2 LIG3 PCM1 MPHOSPH9 UBE2H BMPR1B ERBB3 IRAK4 PTGR2 CCAR1 HAUS3 KIF27 UBAP2 ZNF565 STARD7 AKAP5 MRPL42 YIPF6 LAMTOR3 LCLAT1 SACM1L HLTF CHUK CCNE2 ZNF181 CYB561D2 AK9 DNAAF1 SFMBT1 ATP6V0A1 ZNF678 RFC1 ABHD10 CMC1 FAM114A1 UMPS KPNA1 ARID1A ZFP62 ZNF599 BLZF1 ICA1 ATP8B1 KDM4B NUP133 USP38 TBCE CBR4 NUP155 BORCS5 RAB8A GPBP1 IFT70A ZBTB2 HAUS6 CDC27 SEC16A SEC31A TOR1AIP1 ATF6 AAGAB EPB41L5 ZFYVE16 NEDD1 OPA1 ABHD3 SLC30A7 SANBR PAIP2 ZNF571 PKIB ECD SLMAP CYP2R1 C18orf32 BCOR PIAS2 RAD17 LGALS8 GTF3C3 SLC30A9 HACD4 IPPK FAM117B ZNF382 ZNF747 CDK13 HSPA1L KLHL11 EXD2 H4C16 TIGD6 TMEM50B OTUD7B RNF6 SNAPC3 C6orf120 ALG10B TMED10 ERMARD ARNT2 ZNF875 LZTFL1 LARP1 RPRD2 HCFC1 SEL1L USP16 TRNT1 KIF24 SPOPL TTC19 ABAT AGBL4 SUCO TASOR2 TTF2 ZSCAN29 CDAN1 ZNF737 ZSCAN22 PLPP6 PSMD6 PHF20L1 PI4KA HEMK1 TASOR RCOR1 GMFB GRHL2 TIMM10B PHF8 PTGR3 JAKMIP3 FAM222A GOSR2 PRR14L KLHDC10 HSPA4 MAP3K13 ZNF547 OCIAD1 RBM4B RUSF1 MINPP1 KANSL3 TSEN2 C5orf15 CACUL1 ZNF417 ABITRAM UTP15 XRCC2 ZNF860 RAD23B LEO1 RBBP6 DCAF17 LARS2 POLR2B MIER3 EFCAB12 RPRD1B C3orf38 SPOP USP7 MAP4K3 ZNF587 GLUD1 RFFL SHTN1 SEC22A CPSF2 RC3H1 FAM20B SETD1B PPIP5K1 FAM149B1 FAM234B TRIP12 THOC2 TRPS1 NME6 REL TMEM63C TMEM184C AFG2A AP3M1 CRCP ZNF398 VPS52 FBXO22 SRP54 SMIM14 ARF3 ZNF43 MBOAT2 ZFHX2 PHKA1 MMAA AGBL2 KLHL12 XYLB PRPF3 C12orf60 EIF5 RBBP5 CAPRIN1 SPCS1 DARS2 TOPBP1 FBXO38 NAA25 UBE2K DNAJC19 POLR1B SSX2IP HPS3 PABIR2 STAM2 PALS1 KCTD6 C1orf56 ZNF420 ANXA7 INTS12 COL24A1 DIABLO PPP2CA ZDHHC16 RTN4RL1 KPNA6 RREB1 SECISBP2 RELCH NUP43 UBR2 NAT1 AHI1 TBK1 KMT5B KIFBP CEP85 UBE3C BRCC3 P4HTM SLC39A9 GON7 PSD4 ZNF629 LHX4 PDHX STRN ASH1L DOP1B CLCC1 USP47 COMMD10 ZNF485 BBS4 TPR UBE3B DENND1B NAA35 LMX1B NDUFA5 CNOT4 SMIM7 ASB16 ZNF749 ILDR1 ZNF433 ANXA9 ZMYND8 DYNC2LI1 MIA2 MRPS30 CFAP99 APH1B LCORL ZNF142 GCC2 GRPEL2 TRAF5 VEZF1 KICS2 ELP2 TM2D1 WAPL LIMD1 ANAPC13 ATOSA TRIM33 FBXL17 TMEM41A TFIP11 SNX27 ZNF566 CGGBP1 CCNT2 NIT1 SHLD2 PCMTD1 VMA21 ZNF619 HMGXB4 COPA EVL ZNF621 PANK3 ZNF799 MFSD6 ZNF610 UBE2E1 SLC22A15 ARV1 PGM3 POLE2 RBM41 MANSC1 CDKL3 SLC35A3 CEP350 TDRD7 DNAJC21 VPS8 OSCP1 FRK STRBP ZNF81 SEC23IP ZNF845 KLHL18 TVP23B BRD3OS USP4 SLC35E1 ZNF497 RRH NUDCD3 C11orf42 RASEF CYP4V2 ERCC6 UBE3A UMAD1 FOXA1 XPNPEP3 USP46 APPL1 CEP76 NCOA6 PTER PCCB PAIP1 GPRASP3 GATAD2B CTC1 VPS29 PDCD10 DCAF11 PIK3CB PARD6B ZMYM2 ZNF675 AFDN BAZ1B USP8 ACTR8 WSB2 EIF2AK1 RFC5 DBR1 CD46 RBM47 MRS2 MORF4L2 CNST C2orf69 CFAP57 DCPH1 RUNDC1 RALGPS2 GGPS1 KLHL27 KIAA0319L PDIK1L ADNP TOMM70 TBCK KHNYN PGPEP1 WDR76 BECN1 GORAB BRD8 LCOR GLT8D1 AHCTF1 MINDY1 SMC4 INIP ATP6V1A NEMP1 COPB2 GFM2 POLR2A FAN1 PPM1A HOMEZ SLC38A1 SDCCAG8 EOLA1 ETAA1 RBBP4 POC5 C11orf58 LETM1 EFR3B ZNF780A PIGG PIGB ZBTB6 BCLAF1 PGGT1B SPATS2 WDR35 LONRF2 SLC24A1 IKBKB EFCAB11 APAF1 IFT56 TMEM14A CEP20 TMEM181 TMEM9B SP3 HIGD1A NSUN3 ADIPOR1 RBKS ZNF701 FAF2 SPAG1 SRBD1 ZNF772 CAPN7 TWF1 DCTN4 NAPG PRRC1 SLC25A17 MAPDA ZNF18 MKRN2OS PIP5K1A HHAT EPB41 FIRRM ZNF85 PIGO ZCCHC4 IQSEC2 SLC25A38 GASK1B FAAH2 ZNF555 ZNF800 ZFP3 NF1 ANAPC7 ZKSCAN1 FBXL2 C7orf25 TDP2 ZNF573 NEDD4L USP45 RSRC1 B3GALNT2 TBC1D32 PLCD4 ZNF493 FOCAD BDH1 CA12 DNAH14 FMN1 TMED2 FASTKD1 SIN3A CMTM6 IER3IP1 MED13L AP1M2 TRAK1 MAT2A SENP1 ATP2C1 BCLAF3 PPP2R5A KDM3B ADAT1 ABHD18 GON4L TRIP11 ZNF790 NIT2 ELAVL1 ESCO1 MRPL3 ZXDA KSR2 GPBP1L1 DGKE PTPN1 DCP1B ZNF100 ZNG1B HSPA9 RNF4 SLC25A15 DHX29 CCNB3 RNF111 DCUN1D1 HUWE1 MAP2K4 TTC14 RPS6KA6 ATP6V1D SLC49A4 USP3 ZNF740 MBD4 FIP1L1 UBE2G1 ZNF440 SLC33A1 CEP63 RETREG3 SHROOM3 ZNF557 DACH1 THSD4 FBXO41 GATA3 ZNF654 PAPOLA STXBP3 EFCAB7 H2AZ2 AGK ALG11 TNFSF13 ERBIN STH ST8SIA6 SEC22C ORC3 ZNF674 MSH2 ATG4A RAD51D LARP4 AGR3 KCND3 EFHC1 RAF1 HNRNPC HACD3 MLH1 NAPEPLD COA5 LMAN1 TCTN2 LNX2 DCAF8 SEC24A GBF1 PROSER3 ZNF630 ZNF586 ACP1 TRMT2B ZNF585A GPHRB SLC4A1AP TAX1BP1 GEN1 ZNF782 ZNF35 ZNF443 IMMT SRP9 MACO1 CLASP2 CEP19 ZNF852 USP14 MLLT3 TADA2B DIS3L TCEA3 ARFGEF1 EIF2AK3 RERG GPD2 VSIG10 MSI2 ZNF713 C20orf144 EFL1 ANKRD52 USP37 UGGT1 NAPA EDEM3 FKTN DENR SEPSECS ZFP69B KIF21A PREPL TBL2 SLC25A44 ZNF138 RAB19 AGPAT3 NCAPG2 SIPA1L3 COQ6 GALNT7 BRWD3 SAR1B TRAPPC11 RHNO1 ZFP30 FSD1L UBA5 PDE12 TAF9 PKP4 MSH3 HNRNPK AQR LARP1B ZNF107 ZBTB7B RBM45 ZNF587B PTP4A2 FBXW11 CPEB2 ALG1 ZNF625 NBPF9 MIGA1 TXNDC11 LYRM2 ZNF397 SRSF1 RNF2 MTREX PCDH1 ZNF75A ZNF37A GET1 LRRC37A3 HECTD4 MARVELD2 PRMT3 MLEC RPE IKZF5 GOLGB1 ZKSCAN3 ZCCHC7 INTS3 RAD1 ZNF554 POGK PPM1E TMCC1 NSD2 BZW1 RAB1A ASB7 DYNC1LI1 ZNF461 PATJ DMXL2 SSR1 CDC73 ZNF234 ITIH6 PHC3 DENND2D PDK3 TOR1AIP2 HOOK1 SRCAP NEK11 GUF1 ZNF766 SPATA24 BTRC LMLN MAGED2 NUCB2 PUS10 NGLY1 LMAN2L LSG1 VPS37A ZMYM4 ZNF347 COX20 TRIM4 DCAF12 CENPL ZNF24 GK ZNF823 PEX13 ENPP1 EIF2B5 ATP7A JADE2 ARMCX5 ZC2HC1C SCRN3 RPA3 ZNF20 IQCK MGAT4A RPAP3 LCA5L SEC24C BAZ2A ARL3 ZNF552 GTF2I REEP1 PRUNE1 SPATA31H1 OXSM TRAM1L1 VPS45 SEZ6L2 KIF16B UHMK1

Column: 13058_2023_1705_MOESM7_ESM.xlsx-Table_S6-2-Unnamed_3
Genes (122): ZKSCAN2 SMARCC1 DNAL1 SNX14 BLTP3A TRMT1L ALKBH8 RMI1 BCL9 ERCC4 ARHGAP35 WASL EXOC6 CBX5 IARS1 PRLR AP1S3 MYB SHQ1 ZNF611 QNG1 CSNK1G3 ZNF182 TAB3 GLYR1 FLNB DDAH1 WDR31 PHF6 ZNF239 RABEP1 ZC3H14 TMEM106B PARN LZIC CCP110 TAF9B NCBP1 IFT38 UBP1 UBR5 PALB2 SPTY2D1 HNRNPU FAM120AOS GAPVD1 UFL1 SRPK2 UBXN2B DCTN5 GLE1 ZC3H4 WNK1 NCAPD3 MATCAP2 THEM4 IL6ST ZNF41 IBTK THAP5 UEVLD CARNMT1 ERI2 ZBTB41 FPGT RAB30 MYO6 ANKRD42 GSTCD VWA2 G3BP1 AFF4 ZC3H10 METTL15 ARHGEF12 ZSCAN32 KLHL42 EARS2 UBFD1 NFATC2IP RAD50 EYA3 CELF1 CEP135 UBN1 PRKAR2A NBN SERAC1 SLX4 ZNF785 PLA2G12A COQ7 FEM1C GOLGA1 FAM120A IFT88 CTR9 KLHL9 ADNP2 MRTFB ZNF302 KIAA1958 AP1AR NT5DC1 ZFAND4 FAM114A2 C5orf24 LRRC8E PMS2 SFXN2 KIAA1549 RIMOC1 CCDC186 POLH CNOT6 MCM9 HAPSTR1 AR GSPT1 RSPH3 DTWD2 PDCD6IP

Column: 13058_2023_1705_MOESM7_ESM.xlsx-Table_S6-2-Unnamed_4
Genes (166): CREBBP PPP4R1 TMEM67 PITPNA ITPRIPL2 METTL16 AJUBA VEPH1 MRI1 ZNF311 GTF3C4 RABGAP1 CDK5RAP2 ANKFY1 TIRAP CEP295 CBL DPAGT1 SCO1 ARTN ZNF101 NPAT NKAPD1 STARD13 HEATR1 EI24 PPP1R9A DLAT HIP1 C4orf36 SPA17 PTGR1 MAPT TFRC TBCEL OPHN1 ABCA3 REXO2 PIH1D2 ZW10 CUL5 ZNF273 PAFAH1B2 EEF2K CDC37L1 HNRNPH2 XPO6 KCTD3 SCYL2 PTPN3 MAGI3 MACIR CHORDC1 TTC39A IFT74 ZC3HAV1L AASDHPPT RALBP1 TWSG1 CPNE3 FAM76B GREB1 GRPR ERMP1 PPA2 CEP57 DAG1 TAOK3 PWWP3B VPS35L GJA1 SYNCRIP MICU2 SNX19 SLC39A10 COX15 CTBP2 DYNLT3 BCKDHB RNF214 PTPN13 ARCN1 PFKFB2 NFRKB BSPRY BKGD GASK1A SYBU ANKRD49 ZNF250 FDXACB1 TSTD2 DDX31 C11orf71 EEF2KMT SLC44A1 SLC30A1 METTL8 KBTBD3 FBXL4 HERC4 SIAE PANX1 SRPK1 CENPP NBPF1 MARF1 API5 PRKDC NXNL2 UBE4A CWF19L2 WDR26 MED17 KNOP1 FARP1 UBTD2 NLN HFE NOL8 ZBTB40 BIRC2 FZD3 ZBTB44 PRDM10 CRYZ SLC35F6 STC2 THUMPD1 GALNT10 KLHL5 DDX10 POT1 SPIN1 MRRF TIFA BFAR TECTA MEGF9 TMEM218 TRIM34 ZFP91 SWT1 TMEM267 MRE11 MPP7 TEX9 TMEM186 TLCD5 PGR POLR3A IPO7 NDC1 FGD3 RAB31 PDS5B SPRTN PUS7 NEK6 NMNAT1 PTGER3 DPY19L1 CAPS2 CSPP1 MED20 USP28

Column: 13058_2023_1705_MOESM7_ESM.xlsx-Table_S6-2-Unnamed_7
Genes (394): FSTL1 IL4R NES HSPB2 FAM162B ART5 SMIM10 WSCD1 SLC25A6 OLFML1 TSPAN18 C1QTNF1 RPL18A SLC17A7 FNDC4 KIFC3 PXDC1 FAM43A HABP4 CFI LDHB NNMT CCDC8 TSPAN2 MAP7D3 LIX1L SERPING1 GIMAP1 HIC1 PPP1R14A CCN1 UBE2E3 EMCN FXYD1 LMOD1 COX4I1 GALNT12 FABP5 RPS17 ECSCR IFFO1 AVEN NAALADL1 MYL9 RPL35 EPHA2 VSIR ARHGEF15 AQP1 RILP MET GLIPR2 RAB3IL1 CLIC2 CCDC107 PLEKHF1 RGMA PRRG1 MME FMO2 RSU1 VWF IGF2BP2 LMO2 CDKN1C CLMP PLTP SIRPA ATOH8 RPS8 RPL5 C1R TGFBR2 BMP6 MMRN2 VIM PKP1 TAMALIN CXCL12 MEOX2 PRDM8 MAP3K6 NKAPL ANGPTL2 LTBP4 S100A10 EMILIN1 RPL27A COX4I2 GIMAP7 WDR86 CADM3 TRIOBP VSTM4 HAPLN3 CAVIN3 PALMD SMTN CD40 JAM2 CCM2L PLPP1 ADAM33 EPHB6 GRID1 DEPP1 SOX17 TAGLN A2M STARD8 PLEKHA4 FAM20C SYDE1 ARAP3 ADH1C ERG SOX7 VEGFB BRI3 PTH1R NUDT11 MID1 TIE1 LDLRAD2 JAM3 NMB REM1 GJC2 PDLIM4 HOXA3 RHOJ CAV2 EGFR YBX3 PDE2A PRRX2 SPARCL1 ADGRL4 ARHGEF4 CIB2 VEGFC EVC2 ADGRA2 MSN HOXD9 RPS16 SERPINF1 TMEM273 TCEAL7 YBX1 FEZ1 CPXM1 KIF17 TNFRSF8 CDC42EP1 CD34 PLPP3 RPS19 GPR153 GNAL PDGFRL CDH5 LGALS3 MAP7D1 TFEB CLIP3 SRPX BMX FAM13C IGF1 TLE4 SOBP ANXA1 IL11RA GPRC5B SLC22A3 RNF145 CNN2 HLA-E ANKRD65 TWIST2 COPZ2 SPAAR S1PR1 DCN CD200 NRXN2 LGI4 SCN4B CLDN11 AIF1L IGFBP3 ID3 PHLDA3 AKR1B1 RAB7B DENND2A HSPA12B GBP2 TGFB1I1 AVPR2 ZYX RPL11 FAM171A1 SLC43A3 ID1 CCDC178 SCARF1 FSCN1 TMEM204 TMEM88 PPP1R15A PRNP CCDC102A CX3CL1 GNG11 RASIP1 DIPK2B CAV1 LHFPL6 TIMP2 NRN1 FLT3LG FYN PCOLCE LY96 ITM2C SV2B KIF26A EBF3 SPRY1 SNCA DNASE1L3 SYNPO IL15RA CEBPB ITPRIPL1 LRIG3 TAL1 ITM2A PROS1 SOX18 ESAM LZTS1 ACVRL1 C1S ENG RGCC CLEC2B FAM107A MATN2 HOXA4 PHYHIP RRAS CYB5R3 PRR5 DHRS3 TSPAN7 CYYR1 IL34 SYN2 HAND2 ACTA2 CACHD1 LSP1 INMT STAT5A PDGFRA BMP2 ACKR1 MSRB3 CD248 CYGB APCDD1 ARL4C ANKS6 TRIM29 RPS7 BOC CAVIN1 HSD17B11 LHX6 TUBB6 MRGPRF ADCYAP1R1 RPS20 EFEMP2 CCL14 EHD2 MFAP4 TRIP10 KLK1 RPLP2 FBLN5 RTL8C FXYD6 SYCE1L SMIM10L2B ICAM2 ETS2 ADAMTS1 SLC12A4 CNRIP1 RPL37 PODN CORO2B TNFRSF1B MRAS ROBO4 CD81 CD99 GAS1 VAMP5 SHE LRRN4CL THSD1 POU2AF3 PLS3 KANK3 MFGE8 LTBP2 NGFR SPRY2 SOD3 OAF SH2D3C RARRES2 GIMAP8 SLC1A7 GYPC NOTCH4 PGAP4 FOXC1 FUOM GPIHBP1 ALDH1A2 CHST3 CPNE2 CDC42EP5 GIPC2 ITPRIP NDN C8orf88 PECAM1 PLK3 LAMB3 NCK2 KANK2 MFNG SCPEP1 MYCT1 RASL12 PRELP ACOT9 LIMS2 MMP28 GMFG SMIM3 CYRIA MEOX1 TINAGL1 CLEC1A TNFSF12 RPS27A PDLIM7 USHBP1 CLEC14A CHST2 NXN LBH TMEM240 EMP3 PRKD1 ISLR HLX FERMT2 LGALS1 LDB2 TSLP FADS3 HOXA1 GSN RPL34 NACAD FBLN2 RPL13 SPHK1 IL33 FAM110D NPR2 CAVIN2 EPAS1 PPM1F PLA2G4A

Column: 13058_2023_1705_MOESM7_ESM.xlsx-Table_S6-3-Unnamed_5
Genes (5): KIF23 SMAD6 CENPP PLK1 MICAL1

Column: 13058_2023_1705_MOESM7_ESM.xlsx-Table_S6-3-Unnamed_10
Genes (280): GSC CORO2B LIPE P2RX3 ACSS3 CHRM1 LACTB OSCP1 TSKS FAM110D SCUBE2 BTNL9 ECHS1 MGST1 SORD EPHX2 ACAA2 CSAD PHYKPL SETD9 ZNF385D PARD3B ADRA2C GFPT2 FMO4 SMYD2 GLRB FZD4 BST1 PC ACACB PPP1R16B PLBD1 XG SNX25 PIR CRISP2 CRADD CHRDL1 LSP1 QDPR DPT AOC3 FMO2 DCN ENDOU HINT2 ITIH5 CADM2 TMEM134 DHRS1 HACL1 FAH FAAH PPARG CNRIP1 EMX2 TWIST2 ABCA9 TIMP4 PEPD HIGD1B C1QTNF7 DUSP10 CSN2 F13A1 SCARA5 SYNE3 PCCA UFC1 SLC22A4 DHRS7 LMO3 FMO3 FAM149A SH2D3C IGFBP6 ESAM MEDAG SOX17 GPC3 SLC8B1 PTGR1 GPIHBP1 REEP1 LRRC26 TP53I3 PNPLA2 MAN1C1 APOL5 CYYR1 ZBTB16 PRKCZ MAOA ACSS2 SPAG7 LMO1 PPP1R1A FDX1 PDE2A TMEM140 C7 CBR3 ADHFE1 KANK3 ACKR1 TXNIP IGF1 HTRA3 RENBP CCDC80 EEPD1 UBL7 FHL1 GHR LARP6 ICAM2 C11orf68 AKR1E2 OTUD7A USHBP1 UBXN1 LGALS12 MDH1 LRRC3 WNT2 HIBCH DRC8 WHAMM SLC25A20 AHNAK CD300LG C1orf56 ASB9 SLC25A25 CCDC69 C9orf72 CHST7 COL14A1 HMCN2 ADCY4 MFAP5 NOSTRIN ANGPTL1 RASGRF2 RNF166 CCDC107 ACO1 RAPGEF3 FGL2 GLIPR2 RPS6KB2 ACAD8 MRPS15 ACADVL PLIN4 PYGL BAIAP3 GOLGA7B TMEM52 FIBP IL3RA ARHGEF15 PMVK USE1 CALCOCO1 ACVR1C HOXB8 PNMA1 GALNT15 AGTR1 GCDH COL28A1 SLC25A30 CA4 OXA1L NNMT EMC3 RETN ALDH7A1 MACROD1 LYVE1 ALOX15 TCF25 RNF150 GRIA4 CALML6 SRA1 CCS CDH22 EMILIN2 SULT1B1 CD36 SLC25A26 EHHADH SVEP1 RMDN3 HSDL2 CA3 MAOB CAMK1 CMTM8 RBP7 ALAD HMGCL LMX1A MCEE SLC2A4 ZNF688 N4BP3 GPAT3 CPQ HSPA12B ELF5 MVB12A KCNK17 NUDT8 TRIP10 JAM2 ACYP2 MMP21 CHPT1 SMIM10L1 VTN XDH VAMP3 PER1 RILP ABTB1 ADAM33 CFD CCNDBP1 FGL1 CALR3 OAZ3 PLPPR1 TBX5 TMOD2 EIF3L LRRN4CL TMEM61 HACD4 PACSIN2 GCHFR KLF15 NADK ACADS BSND CES2 SCP2 S100B ACAT1 TSC22D3 FGF16 HSD3B7 ABCA8 TMEM236 MT3 CFDP1 SPDEF MFNG TMEM204 ARMCX1 F2RL2 ADRB2 AIG1 ARHGAP10 CPAMD8 MGLL PELI3 PLPP3 PLIN2 NOVA1 TMEM273 SH3GL2 TINF2 UCP2 CLEC3B MTMR14 MFAP4

Column: 13058_2023_1705_MOESM7_ESM.xlsx-Table_S6-3-Unnamed_12
Genes (230): ATP1B1 CLMB EXOC6B STAT6 HDAC1 C11orf52 FUCA1 AP1G1 DPH6 ADAM9 NCK1 RAB11FIP1 OPTN GNB1 BLOC1S6 TMEM123 JAK1 DPAGT1 TTLL10 TNFSF13B JAK3 PRMT2IP CD40 DNM3 EPS8L2 MED18 ZNF143 BBOX1 VGLL1 SLC25A43 ELF1 DDX10 PLEKHS1 ATP6AP2 SPTLC2 ARSD ALS2CL PHACTR2 RIPPLY3 PLGRKT RAB17 EXOC6 MACC1 A2M IRF1 SRPRA TTC9C PRKCD SIGIRR BPI VSIG10 PLD2 ATP2B3 DAPP1 KLHDC7A SH3TC1 GRAMD2B CFTR RHBDF2 SH2D3A TNFSF8 PRR16 WEE1 EEIG2 STC2 CDH1 CASP8 ATP1A1 JRKL COBLL1 TRIM68 ARHGEF16 SLC37A1 ETS1 SLC2A9 GPX1 TAPBPL MYL12B DEF8 MAVS KCNQ1 SERPING1 CD44 PALS1 SRFBP1 TTC7A MAL RTN3 RAB7A PLLP ADM2 UBE2L6 RAB11A C1GALT1C1 TJP1 TRIM21 CD8B SLC44A4 SMU1 CTSH SH2D4A TCP11L1 PDIA5 HERC6 MX2 UBA7 GPR108 ANXA1 NSF PIEZO1 USP43 RUBCN SEMA3A NUB1 CHMP1A CNKSR1 LTA4H GALNT10 STAP2 ARHGAP12 IFIT2 ATP6V1B1 TMOD3 MTMR2 BHLHE40 EVA1C LPXN PLEKHA6 CD47 ANXA3 NUDT17 PLEKHG6 IL34 CISD2 EPHA1 POC1B LEPROT TOM1L1 EPB41 APOL6 HIVEP2 SACK1F PGAP2 FAM177A1 FAM111B ITGB6 GGACT CYLD CCR2 LACTB2 USP4 PRPSAP2 MTREX YARS1 EMP1 MYO5B IGSF5 MBOAT1 NPC2 COG4 PLPP2 OAS2 RAMAC BSPRY MGAT4A VXN SLC52A3 CYTIP FUT2 F5 PLEKHA7 ADSS2 TXNDC11 RAD18 MSX2 MFSD6L TM4SF4 TC2N TNK1 RBL2 PTPRK CD74 NOXO1 DYNC1I2 UEVLD B3GNT3 RPS6KA1 PTH2R EHD4 ARFIP1 TK2 C1orf210 SLC44A3 PLA2G4A ABCA13 SNX2 ELF3 HEBP1 CCSER1 DUSP11 PRSS8 RGS7 CFI HNRNPF RDX MVP PCDH1 PSD4 SQSTM1 ANKRA2 ATP11A SLC5A6 SCEL TTC12 CLDN7 MTHFD1 RNF141 PLEKHN1 LRRK1 MGAT4B SCTR CARD10 SLC12A2 MAP2K4 CTNNA1 MAPKAPK3 LRRC75A FBP1 NUP98 EDEM3

Column: 13058_2023_1705_MOESM7_ESM.xlsx-Table_S6-3-Unnamed_13
Genes (92): TMBIM6 NET1 FRMD3 ABLIM3 TNFSF12 BNIPL FMO5 ALDH3A1 CUX2 ACSL5 KCNIP4 BTN1A1 CALCOCO2 IDO2 CAMK1D ACOXL ESR1 DPP7 ACP3 STAT5B RORC VGLL3 HSD17B4 FAM117A DNMBP CD164L2 PDE3B AFF3 PROM2 OSBPL6 ADRA1A GABARAP AKAP12 F11 LDHD SUOX STAT5A ACE2 SMARCD2 CCDC170 FGGY DNAJC12 MOB3B LALBA SLC6A7 BCO2 LDB2 MYO7A RERG RNF128 MSRA ARHGEF37 KHDRBS2 SLC46A2 NEIL2 DAGLA EFEMP1 CTSF MAN1A1 NTM ATXN7L1 CISH MC5R VPS41 CNDP1 DOCK11 SELENOS ABHD16A HAND2 LRRC57 SYT9 SUMF1 PEX7 C17orf58 ALDH6A1 CYSTM1 KRT20 SLC18A2 TMEM222 PDP1 ANKEF1 CSN3 KLF9 BHMT ADH4 EPHX1 PIGL BCAT2 SERPINA11 SUCLG2 PNMT TMEM150C

Column: 13058_2023_1705_MOESM7_ESM.xlsx-Table_S6-3-Unnamed_14
Genes (43): HPX ART4 IL15 NFE2L2 UGT2A1 NUCB2 PCDH7 MPPE1 TFAP2B SIAE FBXO3 EMP2 GIPC2 PNP TTC39B NWD2 RASEF CLSTN2 GGT6 XK MAPK4 AP1B1 GPR146 KCNN2 PDZK1IP1 INPP4B ARHGDIB LRRC1 SLC16A13 VWC2 TPP1 DENND4A CFAP107 JHY PGR RASGEF1B WDTC1 KCNK1 LRBA PLS1 GCNT7 TMEM59 TMEM45B

Column: 13058_2023_1705_MOESM7_ESM.xlsx-Table_S6-3-Unnamed_15
Genes (102): SLC26A4 CHRNA4 SLC31A2 MBP SLCO4C1 NUDT13 PGAP3 ARHGEF38 MID2 SPAG8 SLCO2B1 METTL9 F8 DNAJC6 SLC16A11 SLC16A14 SLC38A4 CLMN SGSM1 TRPV6 ANO3 KIAA0513 HRH1 CLDN17 HYDIN ERLEC1 HPGDS RHOJ TMEM50A VAV3 PEX2 SEMA3G FAM107A MTMR10 SLC26A7 SGPL1 MTMR7 MTUS1 NPY AZGP1 SMIM14 BCKDHB GLMP REEP6 SLC19A3 RAB15 SULT1C4 ENPEP CYRIA CDH13 PGBD5 TM2D2 EPS15 LRRC7 VAMP4 NCOA4 CLIC2 PROX1 GCH1 CFAP57 IFTAP PLXNA4 CTNS AGBL3 DEPTOR RPH3AL PASD1 SH3RF2 NAALADL2 VRK3 OSTN PKHD1L1 PECAM1 TMEM54 GNPNAT1 FBXW2 GPM6A APPL2 B3GALNT2 CSN1S1 PGM5 PLXDC2 ATP12A PREX2 ITIH2 ALDH1A2 FYCO1 AR STEAP2 IYD MC2R ACKR2 SYTL3 SLC16A6 DPP4 AHSG SLC35A5 SUN2 EFCAB14 MMRN1 TMEM252 ACOT4

Column: 13058_2023_1705_MOESM7_ESM.xlsx-Table_S6-3-Unnamed_16
Genes (43): LONP2 STK32B ATP2C2 CLDN8 ELL2 CNTN3 SLC25A42 CCDC149 GCM1 GALNT13 SERTM1 GATA3 PROKR2 KCTD14 SLITRK3 PIP5K1B ABHD14B SEMA3C BIK BCHE HEPACAM2 ESRRB GAPDHS FOXA1 GPX3 C2orf72 FAM107B BHMT2 DMGDH IQGAP2 NRCAM GCGR CYP4V2 KRCC1 KCND3 EFHD1 MLPH KYNU ABCC11 SLC16A12 CNKSR2 NSUN7 KLKB1

Column: 13058_2023_1705_MOESM7_ESM.xlsx-Table_S6-3-Unnamed_21
Genes (96): SOBP FNDC4 TUBB4A CA12 PLOD1 COXFA4L2 TSPAN8 HMX2 LIMCH1 GALNT16 RCAN2 PDE4B CLCN4 ALDH1L2 MSRA ADCY3 PIK3R1 PRRT4 MNX1 PCDH12 GPM6A HCN1 BGN SERTAD4 BNIP3 PDE6G FOLH1 PLCL1 LMCD1 UBE2QL1 TSPAN33 NEU2 HOXA2 PGD PGF TPI1 RBPJL CXCL17 ST8SIA6 CLDN10 CA14 NQO2 TLDC2 LNX1 ACE2 FADS2 SCLY RFTN2 TLCD3A ADAP1 SMPDL3B CDH8 CTPS1 HOXA1 GYG1 DEXI SLC4A9 SMOX STARD4 NALF2 ROGDI ABCC4 KCNE3 OSMR SLC35G2 SPTBN4 ZPLD1 GPI MGST1 SLC1A2 NMT2 NAGA PLCG2 PDK3 LHX2 SERPINF1 B4GALNT3 GPX2 SKAP2 FBLN5 ANKRD55 SLC1A5 FZD8 GOT1 AADAT TACR1 CLCN2 RAB3A FSCN1 NXPE3 SRARP MID1 ENPP6 STK32A RLBP1 COL8A1

Column: 13058_2023_1705_MOESM7_ESM.xlsx-Table_S6-3-Unnamed_22
Genes (21): RPS18 COX4I1 NDUFA6 APRT EMC6 RPS23 NUDT5 MRPL52 PGLS LSM7 CHCHD1 TMEM126A EEF1D RPL35A MRPS18A RPL35 MRPL11 RPL8 MRPL36 EIF3K SLIRP

Column: 13058_2023_1705_MOESM7_ESM.xlsx-Table_S6-3-Unnamed_23
Genes (46): CRYAB UNC119 NDUFAF2 FAM162A TMEM213 PLIN5 TSEN54 MMP7 TAS1R1 NT5C3B ATG4A ALDH9A1 KRT2 UROD SNX22 MDFI TRPT1 ATP6V1G3 NDP NGEF DEGS1 GADD45G PRAF2 VEGFB SPAG4 INKA1 SIGLEC1 RCOR2 ECE2 CLEC2L CRELD1 MATN4 RAB9A BLVRA RRAS AVPR1A COPZ2 MAPT MECOM DLX5 TMEM40 AVPI1 HDDC2 NT5DC2 SDC1 DDAH1

Column: 13058_2023_1705_MOESM7_ESM.xlsx-Table_S6-3-Unnamed_24
Genes (163): NOL3 MRPL43 HCFC1R1 DCXR UQCC3 MTRES1 FXYD1 COA8 FAM204A CHMP2A SERPINA1 ACAA2 NOP10 MIEN1 ATOX1 PIH1D1 TRAPPC3 EMC9 SDHAF3 RAB34 MRPS28 ISOC2 MRPS11 MRPL55 FBXO27 POLR2I ATP5IF1 GAP43 SEC61G SCNM1 TSR3 NANS NABP2 NDUFA2 TSPO MRPL14 YRDC NDUFA8 RAB20 AMZ2 ATP5MC1 COPRS RWDD1 SF3B5 RNASEK NDUFB2 P3H1 COMMD9 SPATA24 WFDC3 COMMD4 NINJ1 NAA10 SEC11C COX14 TMA7 COX17 JOSD2 PRADC1 COX7A1 TMEM60 DBI RPL39 RPS19BP1 STX8 GUK1 SMIM1 C19orf53 UBL5 MRPL27 IGFBP2 CSRP1 CCM2 MICOS13 TBCB TOR3A RNASEH2C FAM3A COL23A1 SSR2 SELENOW RABAC1 UQCRQ AAMDC TOMM6 AKT1S1 RBFA TAF10 UQCC5 MGARP MRPS25 C1orf50 NDUFS3 BOLA1 HDDC3 RASL11A C1orf35 ECH1 NDUFV3 ARL16 GADD45B MTIF3 GALE POP7 PARK7 OXLD1 RPP38 SNAPC2 PSMA7 PSMB6 MRPL28 PSMB2 NDUFAF6 TGIF2-RAB5IF AK1 NUDT14 CDC34 BATF3 SEC61B LAMTOR4 PRELID1 BCS1L ZNF593 NAGK MED29 NDUFB4 PRDX2 DNAJC19 MTERF3 PPIB FOLR2 NAA38 TMED3 SPR DERL2 TMEM11 TRAPPC5 DNLZ PFDN2 IL17B AP2S1 ETFB NDUFB11 MRPL41 UXT ENDOV CENPV ANGPTL6 POLR2F PODNL1 PQBP1 SERPINB6 KLHDC3 PFDN6 UBL4A NDUFB7 IAH1 ETHE1 S100A13 SRPK3 WFDC5 C18orf21 ISCA1

Column: 13058_2023_1705_MOESM7_ESM.xlsx-Table_S6-3-Unnamed_29
Genes (165): BRINP2 SLC1A6 MAN2A2 PLCB1 RRAGC ACADM AHDC1 CRY2 CYB5D2 ENPP1 SCG5 WDTC1 DNAJC3 MOXD1 KMT5A C15orf62 HSPA2 CTSF ATP1B1 FAM161B ARMC9 PITHD1 RNF103 PIK3R3 RCAN1 NOC2L MKNK2 SGK1 GLB1L ABCF3 GLB1 SEC14L4 WNT3A RXRA IQCE LRRN3 SUMF1 STAC2 SPHK2 PGRMC2 SLC39A7 OS9 TGFB2 DCBLD1 PKHD1 TRAPPC12 WDR62 SREBF1 TSPAN13 BKGD CANT1 CREB3L1 SEC24C ACSL3 CLPTM1 GPR108 IDUA FLNB MCM3AP CYB5R3 SPATS2 SEC24D ORMDL3 FAM20B ZFHX3 TPRKB BCAM UBE2K WDR6 MIA3 STS USO1 TRAM1L1 DAB2IP COG5 ADRA2A RPUSD3 ARHGAP21 TACO1 PON2 TBC1D20 ATP13A2 PASD1 USP5 SNX14 SLC25A35 SLC39A9 KANSL3 NSUN6 ANKFN1 IRGQ WWC1 ZNF827 NDFIP1 GPAT4 MBP ABHD5 EPN3 ESYT1 PPARD ETV1 BSG PEX12 CYB561 NHS TDP2 ROS1 FOXRED2 NUAK2 DHDDS FZD5 CYTH3 COPS7A MCCC1 KLF3 RUNDC1 ACLY SMARCA2 EPHX1 ZFP36L2 SLC24A3 SDF4 FAM20A NCEH1 ATP8A1 AUTS2 ARSK NACC1 DNAJB2 GALNT10 DMPK ADGRE5 ARCN1 CBX4 SLC25A21 SEMA6B RAB15 QPCTL NETO1 CPLX2 SNX33 GLP1R TMBIM6 PLEKHB2 TYSND1 GRB2 SKIL CC2D1B SIMC1 SOWAHC REEP3 ZSWIM7 RBM44 ADCY1 NGLY1 KIF19 PLIN2 PRKAR1A TIGD7 CAB39 MYO1D SUSD6 HSF2BP HAVCR1 LRP11

Column: 13058_2023_1705_MOESM7_ESM.xlsx-Table_S6-3-Unnamed_30
Genes (12): KIRREL2 TAPBP LOXL4 KCNK1 NUCB2 DUSP10 EFHD1 OLFM1 TMEM79 RADX DMRTA1 PRLR

Column: 13058_2023_1705_MOESM7_ESM.xlsx-Table_S6-3-Unnamed_31
Genes (110): VRK1 ARHGDIB SAP30 CCDC59 FDX1 ASF1A CMTM8 OSCP1 YDJC EZH2 TIMM21 RMI1 TEKT1 MTMR7 PUS1 HMGN3 BIK TRMT10C CSAD HAAO NAALAD2 ALDH1A3 RPGR EMID1 IDH2 PNMT FOXJ1 FREM1 CAPN13 ANO9 ADH4 WHAMM DNAJC1 TEX30 FAM110A RFC3 GNPAT ACSF3 CFAP107 DNAJC12 ESPN CD83 ECHS1 RTN4RL1 FAM174A IL15 PPIG CD164L2 MAGEH1 HPX SERPINA11 TECR TWF2 GOLPH3L SULT2B1 ZCRB1 FRG1 PIGC PRDX4 SAMD10 PRR16 CMTM2 MAL ALG14 HMGB2 IRX5 NCCRP1 SPP2 RASSF6 ELL3 CASP7 PRSS22 CFLAR LAD1 S100A14 DRAM2 ALYREF IGSF5 SPG21 CLDN7 ZDHHC4 MIS18A PAAF1 DYDC2 HSH2D RAD51C ZBP1 CDC26 B2M RGS2 PSMB8 CCNH AKR1E2 XAF1 CIAO3 CPT1C FAM178B SPHK1 TIPIN SYK TRAP1 RNF212 MRPS35 HES2 TM6SF1 EFCAB11 CFAP57 PSTK GREM2 OVOL2
